Paper: PMC3735505
Source: Rummagene, which extracts columns of genes from supplementary tables. Genes are given as human symbols even where the study used another organism, and not in the table's order.

Column: pone.0070754.pdf-0-Unnamed_0
Genes (7): NECTIN1, TGFA, MTHFR, TGFB3, IRF6, SUMO1, BCL3

Column: pone.0070754.pdf-1-Gene
Genes (6): BCL3, TGFA, MTHFR, NECTIN1, TGFB3, IRF6
